Paper: PMC10071627
Source: Rummagene, which extracts columns of genes from supplementary tables. Genes are given as human symbols even where the study used another organism, and not in the table's order.

Column: 12974_2023_Article_2757.nxml--Unnamed_0
Genes (14): CCL2, CCL13, CXCL10, IL5, IL7, IL13, IL4, IL15, IL2, IL10, CCL17, IL17A, ICAM1, IL6
